Paper: PMC10691442
Gene lists read by software from the paper's tables and supplementary files (Rummagene). Names were converted to human gene symbols, whatever the organism studied; row order is not kept.

Column: ltad022.nxml--Target
Caption: reaction was performed with a QuantStudio 3 (Thermo Fisher Scientific) using the following primers (**Table 1**)  Primers used for RT-qPCRNLRP3IL-18IL-1βIL-618SB2MTBPRictor
Genes (5): NLRP3, IL6, B2M, TBP, IL18
